Gene lists read by software from the paper's tables and supplementary files (Rummagene). Names were converted to human gene symbols, whatever the organism studied; row order is not kept.

Genes (14): ESRRA SREBF2 TBXT ZFP42 TCF12 BHLHE22 TCF3 ZBTB33 ZSCAN31 IRF5 YY2 TFAP2A TCF4 ZEB1
Column: fgene-13-1002706.nxml--SNP_name
Caption: on the 5′ regulatory region of PKLR gene. The detailed results were shown in **Table 3**  Changes in transcription factors binding sites (TFBSs) caused by the SNPs in 5′ regulatory region of PKLR3:g.15342877C>TESRRAT3:g.15344349A>CZBTB33IRF5CYY2SREBF23:g.15345216C>TZEB1NAC007BHLHE22ZFP42TCF3NAC031ZSCAN31TCF123:g.15345227T>CTFAP2ATCF4

Paper: PMC9479125
